Paper: PMC12116787
Gene lists read by software from the paper's tables and supplementary files (Rummagene). Names were converted to human gene symbols, whatever the organism studied; row order is not kept.

Column: 41413_2025_433_MOESM1_ESM.docx-1-Unnamed_0
Genes (11): IL6, IL10, IL17A, CALCA, CCL5, IL5, IL1B, CCL2, IL4, IL9, IL3
